Paper: PMC8170989
Gene lists read by software from the paper's tables and supplementary files (Rummagene). Names were converted to human gene symbols, whatever the organism studied; row order is not kept.

Column: 13059_2021_2375_MOESM14_ESM.xlsx-Table_S13-Table_S13_List_of_29_genes_with_hypermethylated_CpG_sites_β-value_difference_0_2_and_downregulation_0_6_FD_in_both_HFE145_CBS-deficient_clones
Caption: out cell-line-specific effects, we generated CBS-deficient clones in another non-malignant gastric epithelial cell line (HFE**14**)  Additional file 14: Table S13. List of 29 genes with hypermethylated CpG sites (β-value difference ≥ 0.2) and downregulation (< 0.6 FD) in both HFE145 CBS-deficient clones
Genes (29): ABCA1 ACOX3 APBB2 ATP10D ATP6V0E2 BDNF EPHA4 EYA2 GPX7 H2AJ HLTF HTRA3 ITSN1 JMJD8 LIMCH1 MID1 MPP7 MRAP2 MVK PLCD1 POLE2 RFC1 ROBO1 SLC30A9 SMIM20 SVIP SYNJ1 WDR4 ZNF12

Column: 13059_2021_2375_MOESM4_ESM.xlsx-Table_S3-Table_S3_List_of_downregulated_genes_at_protein_level_in_the_discovery_set_of_CIMP_vs_non-CIMP_cell_lines_P_0_05
Caption: We performed global methylation sequencing, RNA sequencing, and proteomic analysis on the 1**4**  Additional file 4: Table S3. List of downregulated genes at protein level in the discovery set of CIMP vs non-CIMP cell lines (P < 0.05)
Genes (64): ABCD1 AKAP13 AKR1B1 ANPEP ANXA6 CALD1 CBS CCDC88A CDK4 CDKN2A CKB CRAT CTSL CTSZ CUL7 DAB2 DNM1 ECE1 FAH FERMT2 FHL1 FLNC FSCN1 FTL GNE GSDME GSTM2 HLA-A HSPA12A IGF2BP1 ISYNA1 ITGA5 LRP1 MAP1B MARCKS MRC2 MYLK P3H1 P3H2 P4HA2 PAPSS2 PBXIP1 PC PDS5B PFN2 PLD3 PLOD2 PPIC PYGL QKI QPRT RBP1 SARM1 SMARCA1 SPARC SWAP70 TAGLN TOP2A TPBG TPM2 TUBA1A UCHL1 VIM ZC3HAV1L

Column: 13059_2021_2375_MOESM3_ESM.xlsx-Table_S2-Unnamed_1
Caption: RNA (average log2 FD ≤ 2, P < 0.05; FDR ≤ 0.05) (Additional file **3**)  Additional file 3: Table S2. List of downregulated genes at RNA level in the discovery set of CIMP vs non-CIMP cell lines (P < 0.05)
Genes (1073): ABCA13 ABCA8 ABCD1 ABCD2 ABCG2 ABCG4 ABHD8 ACADL ACAN ACKR3 ACOX2 ACP5 ACSS3 ACTC1 ACTG2 ADAM11 ADAM12 ADAM19 ADAM23 ADAM33 ADAMTS1 ADAMTS10 ADAMTS2 ADAMTS3 ADAMTS4 ADAMTS5 ADAMTS7 ADAMTSL3 ADAMTSL4 ADCY8 ADD2 ADGRA2 ADGRB2 ADGRD2 ADGRG2 ADGRL2 ADRA1B ADRA1D AEBP1 AFAP1L1 AFF2 AGBL4 AGTR1 AIRE AJAP1 AK5 AKAP5 ALDH1L2 ALPI ALPL ALX1 ALX4 AMZ1 ANGPTL2 ANGPTL4 ANKRD18B ANKRD34B ANKRD65 ANKUB1 ANOS1 ANTXR1 ANXA6 AP3B2 APBA1 APBA2 APBB1 APBB1IP APLP1 APOE AR ARHGAP20 ARHGAP22 ARHGEF10 ARHGEF25 ARK2C ARL10 ARL4D ARL5C ARMCX1 ARMCX2 ARMH2 ARSG ARSI ART5 ASAP3 ASPNAT ASTN1 ATCAY ATP1A2 ATP1B2 ATP8B2 ATP8B3 ATRNL1 AZU1 BARX1 BASP1 BATF3 BBS5 BEND5 BEX1 BEX4 BGN BHLHE23 BMP5 BMP7 BMPER BNC1 BNIP3 BOC BRINP1 BRSK2 C12orf56 C14orf132 C19orf67 C1QL1 C1QL4 C1QTNF2 C1QTNF5 C3orf18 C3orf80 C6orf118 C7orf57 C8orf48 C9orf50 CA4 CABP7 CABYR CACNA1G CACNA1I CACNA2D2 CACNG4 CACNG7 CADM3 CALCR CALD1 CALHM2 CALHM5 CAMK2A CAMK2B CAMKV CARMIL2 CASKIN1 CAVIN2 CBFA2T3 CBLN1 CBS CCDC136 CCDC181 CCDC184 CCDC27 CCDC3 CCDC74B CCDC8 CCDC80 CCDC87 CCDC89 CCL2 CCL27 CCM2L CCN1 CCN2 CCN5 CCNA1 CCNJL CD14 CD1D CD6 CD8B CDH10 CDH13 CDH18 CDH2 CDH22 CDH23 CDH6 CDH7 CDH8 CDHR1 CDK5R2 CEND1 CENPVL1 CENPVL3 CEP15 CERKL CERS4 CES4A CFAP184 CFAP74 CFAP90 CGNL1 CHD5 CHIC1 CHRD CHRM4 CHRNA4 CHST1 CHST10 CHST11 CHST14 CHST2 CHST7 CHST8 CIBAR1 CILP2 CIMAP1C CIMAP3 CIZ1 CKB CKM CKMT2 CLCNKA CLCNKB CLDN11 CLDN14 CLEC11A CLEC4A CLIP3 CLIP4 CMTM3 CNBD2 CNIH2 CNKSR2 CNN1 CNPY4 CNRIP1 CNTFR CNTN3 CNTNAP1 COCH COL15A1 COL18A1 COL26A1 COL2A1 COL3A1 COL4A2 COL5A1 COL5A2 COL7A1 COL8A2 COLEC12 COMP COPZ2 CORO2B CORO6 COX6B2 CPAMD8 CPE CPNE5 CPT1C CPXM1 CRABP1 CRHBP CRIP2 CRISPLD1 CRLF1 CRMP1 CRYAB CSDC2 CSF1 CSPG4 CSPG5 CTSZ CXCL12 CXCL14 CXCL6 CYBRD1 CYP11A1 CYP26A1 CYP27A1 CYP7B1 DACT1 DACT3 DAPK2 DCHS1 DCLK2 DDR2 DENND2A DES DKK3 DLG4 DLGAP1 DLGAP3 DLK2 DLX1 DLX2 DLX3 DLX4 DMRTA2 DNM1 DNM3 DOCK10 DOCK2 DPF1 DPYSL3 DPYSL4 DPYSL5 DRAXIN DTNA DUSP1 DUSP15 DUSP26 DUSP9 DZIP1 ECEL1 EDIL3 EDNRA EFEMP1 EFEMP2 EFHD1 EFNB3 EFR3B EGFLAM EHD3 ELAVL2 ELMOD1 ELOVL2 ELOVL4 EMB EMID1 EMILIN3 EML1 EMP3 EMX2 ENTREP2 EPB41L3 EPHA5 ETNPPL EVC EVC2 EXTL1 EYA1 F2R F2RL2 FADS1 FADS6 FAH FAM107A FAM120B FAM131C FAM181B FAM43B FAXDC2 FBLIM1 FBLN1 FBLN2 FBLN5 FBLN7 FBN1 FBN2 FBN3 FERMT2 FGD1 FGF1 FGF19 FGF2 FGF22 FGFR1 FHL1 FLRT2 FLT4 FMN2 FN1 FNDC5 FOXD3 FOXF2 FOXG1 FOXL2 FOXL2NB FRMPD1 FRMPD3 FRRS1L FRZB FSCN1 FSD1 FSTL1 FSTL3 FXYD2 FYB1 FZD9 G0S2 GABBR2 GALNT16 GALNT17 GAREM2 GAS1 GBX1 GBX2 GCGR GDF1 GDF10 GDF6 GDF7 GFPT2 GFRA1 GFRA3 GHR GIP GIPC3 GJC1 GJC2 GLB1L3 GLI3 GLIS1 GLIS2 GLP2R GLRB GLT8D2 GNAI1 GNAO1 GNB4 GNE GNG11 GNG2 GNG4 GOLGA8A GOLGA8H GOLGA8J GOLGA8K GPR146 GPR17 GPR27 GPR55 GPR78 GPSM1 GPX7 GREB1 GREB1L GREM1 GREM2 GRID1 GRIK2 GRIK3 GRIK4 GRIN2A GRIN3B GSPT2 GTSF1 GUCY1A1 GUCY1A2 GUCY1B1 GYPC GYPE HACD4 HAND1 HAND2 HAPLN4 HCN2 HDGFL3 HDX HECW2 HEG1 HERC6 HES7 HEYL HFM1 HHIP HHIPL1 HHIPL2 HLX HMCN1 HMX1 HMX2 HOXC12 HOXC13 HOXC8 HOXD1 HOXD3 HOXD9 HPCAL4 HRH2 HS3ST3A1 HS3ST3B1 HSD3B1 HTR7 HTRA3 HVCN1 HYDIN ID4 IFIT1 IFITM2 IFT70A IGDCC3 IGDCC4 IGF2BP1 IGFBP6 IGFN1 IHO1 IL17D IL34 INA INHA INKA1 INSYN1 IP6K3 IQSEC3 ISLR ISM2 ISYNA1 ITGA11 ITGA4 ITGA9 ITM2A ITPRIPL1 JAK3 JAM3 JPH3 KANK4 KCNA2 KCNB1 KCNE1 KCNF1 KCNG1 KCNG3 KCNJ10 KCNJ4 KCNMA1 KCNMB3 KCNN1 KCNN3 KCNQ5 KCNT1 KIF17 KIF1A KIF26A KIF3C KIF5A KIRREL2 KIRREL3 KL KLHDC8B KLK13 KLRD1 KNDC1 LAMA1 LAMC3 LAYN LBH LDB3 LDOC1 LEF1 LGI2 LGI3 LHX2 LHX6 LHX9 LIMD2 LIMS2 LIN28A LIN28B LINGO1 LINGO3 LIX1L LKAAEAR1 LMNTD1 LMOD1 LMX1B LOC102724197 LOX LOXL4 LRCH2 LRRC17 LRRC43 LRRC4B LRRN1 LRRN4 LTBP3 LXN LZTS1 MACROD2 MAGED4 MAGED4B MAGEE1 MALRD1 MAMSTR MAP1A MAP2 MAP3K12 MAP9 MAPK8IP1 MATK MATN1 MDFIC MED12L MEF2C MEIS3 MERTK MEX3B MFAP2 MFAP4 MICU3 MIXL1 MLLT11 MLNR MMP16 MMP2 MMP25 MORN5 MOXD1 MPDZ MPP2 MPP4 MPPED2 MRAS MRGPRF MS4A15 MT3 MXRA8 MYCBPAP MYEF2 MYL3 MYL4 MYL9 MYLK MYLK3 MYO7A MYOZ3 MYRIP NACAD NAP1L2 NAP1L3 NCAM2 NDN NDNF NDRG4 NDST4 NEFH NES NEXN NFASC NFATC1 NFATC4 NGF NID1 NIPSNAP3B NKAIN4 NKX2-3 NKX2-5 NKX2-8 NKX3-2 NLGN1 NLGN2 NLGN4X NLGN4Y NMRK2 NMUR1 NOD2 NOVA1 NOVA2 NPPC NPTX2 NPTXR NPW NR2E1 NRG2 NRXN2 NSG1 NTF3 NTNG2 NUDT10 NUDT11 NXNL2 NXPH2 NXPH3 NYAP1 OBSL1 OCA2 ODAD2 ODAD3 ODAD4 OGDHL OGFRL1 OLFML2A OLFML2B ORAI2 OSBP2 OTOF P2RX2 P2RX7 P3H1 P4HA3 PABPC4L PACSIN1 PADI3 PAK3 PAMR1 PAPSS2 PAQR9 PARN PCBP3 PCDH10 PCDH20 PCDH8 PCDH9 PCDHGA1 PCOLCE PCSK1N PCYT2 PDCD1 PDE10A PDE2A PDE9A PDGFRB PDLIM3 PDLIM4 PDPN PDZD4 PDZRN3 PGBD1 PGF PGR PHF21B PHOSPHO1 PIANP PIEZO2 PIK3CD PIK3R5 PITX3 PKD1L1 PKIA PLA2G7 PLA2R1 PLAGL1 PLCXD1 PLD4 PLEKHG2 PLIN2 PLPP4 PLPP7 PLPPR3 PLPPR4 PLXND1 PNCK PNMA2 PNMA3 PNMA5 PNMA8A PNMA8B PNMT PODN POPDC1 POPDC3 POSTN POU3F1 POU4F1 PPFIA4 PPHLN1 PPP1R14A PPP1R3C PPP1R3G PPP2R2B PRDM5 PREX1 PRICKLE1 PRICKLE2 PRKD1 PROS1 PRR16 PRR18 PRR35 PRR5L PRRT4 PRRX2 PRTN3 PSG1 PSG4 PTGDS PTGER3 PTGIR PTGIS PTH1R PTN PTPDC1 PTPRQ PTPRS PURG PXDN PYGO1 RAB39A RAB3B RAB42 RADIL RAI2 RAMP2 RANBP17 RARRES2 RASD1 RASD2 RASGRP2 RASL10A RASL10B RASL12 RBM11 RBM20 RBM24 RBMS3 RBP1 RBP4 RBPMS2 RECK REEP2 RERG RET RFLNB RFTN1 RFX8 RGCC RGMA RGN RGS11 RGS20 RHOH RIMS4 RIPPLY3 RND2 RNF150 RNF175 RNF180 RNF217 ROR2 RRAD RRM2 RSPO3 RTL5 RUNDC3A RUNX3 RYR1 S1PR1 SALL1 SALL2 SAMD11 SAMD14 SARDH SBK2 SBK3 SCARF2 SCG2 SCN3A SCN5A SDC2 SDK1 SEC14L4 SEC14L6 SEMA3A SEMA3E SEMA5B SEMA6A SEMA6B SEMA6D SEMA7A SERP2 SERPINF1 SETBP1 SFRP1 SFRP5 SGCE SGIP1 SH2D5 SH3GL3 SHANK3 SHC4 SHE SHISA4 SHISA8 SHISAL1 SHOC1 SHOX2 SIRT4 SIX2 SKIDA1 SLA SLC10A4 SLC12A5 SLC16A12 SLC16A4 SLC16A7 SLC1A7 SLC22A17 SLC22A31 SLC24A5 SLC27A6 SLC29A4 SLC30A2 SLC30A3 SLC35G2 SLC36A4 SLC37A2 SLC38A3 SLC45A1 SLC47A1 SLC4A3 SLC51B SLC52A1 SLC6A15 SLC6A17 SLC6A3 SLC7A10 SLC7A3 SLC7A4 SLIT3 SLITRK5 SMAD9 SMARCA1 SMARCD3 SMO SMTNL2 SNAP25 SNCA SNCB SNCG SNED1 SNRPN SOAT2 SOST SPAG17 SPARC SPART SPEG SPESP1 SPINK5 SPMIP5 SPMIP8 SPN SPOCD1 SPOCK1 SPSB4 SSBP2 ST8SIA2 ST8SIA4 STAC STAC2 STARD9 STING1 STK32B STOM STOX2 STRA6 SULF1 SUSD5 SV2A SYN2 SYNC SYNGR1 SYNM SYNPO SYNPO2 SYPL2 SYT11 SYT15 SYT3 TAFA5 TAMALIN TBX1 TBX2 TBXA2R TBXT TCEAL7 TCF4 TDRD10 TECTA TEK TENM3 TENT5B TET1 TEX15 TEX55 TFAP2E TGFB1I1 TGFBI THEMIS2 THNSL2 THPO THY1 TINCR TM6SF1 TMEFF2 TMEM108 TMEM121 TMEM121B TMEM132E TMEM150C TMEM151A TMEM158 TMEM179 TMEM200C TMEM240 TMEM255A TMEM26 TMEM278 TMEM45A TMEM47 TMEM52B TMSB15A TNC TNNC2 TNNT3 TNS2 TPBGL TPM2 TPSG1 TRAM1L1 TRIM46 TRIM54 TRIM71 TRIM9 TRO TRPA1 TRPC3 TRPC4 TRPV4 TSHZ3 TSLP TSPAN10 TSPYL5 TTC28 TUB TUBB2A TUBB4A TUBB6 TWIST1 TWIST2 TXNDC2 UBE2E2 UBE2QL1 UCHL1 UTS2R VANGL2 VASH1 VASN VAT1L VAX2 VCAN VEGFC VIM VIPR2 VIT VSTM2L VSX1 VWDE WASF3 WDR54 WDR86 WFDC2 WIPF1 WNT11 WNT5A WTIP XCL1 XCL2 XKR5 YPEL4 ZAR1 ZCCHC18 ZEB1 ZEB2 ZFHX4 ZIC1 ZIC3 ZIC4 ZIK1 ZNF287 ZNF331 ZNF354C ZNF43 ZNF512B ZNF518B ZNF519 ZNF541 ZNF560 ZNF730 ZNF804A ZNF835 ZNF853 ZYG11A

Column: 13059_2021_2375_MOESM12_ESM.xlsx-Table_S11-Table_S11_List_of_76_genes_with_hypermethylated_CpG_sites_β-value_difference_0_2_and_downregulation_0_6_FD_in_both_GES1_CBS-deficient_clones
Caption: in both GES1 CBS-deficient clones in the latter category (6.8%, 76/1155 genes) (Additional file **12**)  Additional file 12: Table S11. List of 76 genes with hypermethylated CpG sites (β-value difference ≥ 0.2) and downregulation (< 0.6 FD) in both GES1 CBS-deficient clones
Genes (72): ADAMTS15 ADAMTS2 ANXA6 APLP2 ARHGDIB ARSD ASRGL1 ATP13A3 BCAR1 BGN BIN1 C6orf89 CDC42EP5 CDH3 CHST14 CILP2 COL1A1 CREB3L1 CRISPLD1 DDR2 DLG1 DNAJB11 ELAVL2 EXD2 FOXO6 GDF6 GRK3 GYG2 IGF2BP2 IRF7 IRX3 ISYNA1 ITGA11 ITPKA JDP2 KCNJ12 LMAN2L LONRF1 LRCH3 MEIS3 MFAP4 MYLK3 NCAM1 NCK2 NCOA2 NFATC4 NIBAN1 NRSN2 PALM3 PANX2 PCOLCE PDGFRB PIR PLOD2 PNPLA4 POGLUT3 PPP1R2 PTPRG PYCARD RAB42 SERPINH1 SLC7A11 SMCR8 SNCA SNCG SPSB4 SVIL TMED2 UBXN7 VANGL2 VCPIP1 XXYLT1

Column: 13059_2021_2375_MOESM2_ESM.xlsx-Table_S1-Unnamed_7
Caption: both aberrant gain of promoter methylation (P < 0.05; FDR ≤ 0.1) (Additional file **2**)  Additional file 2: Table S1. List of hypermethylated gene promoters in the discovery set of CIMP vs non-CIMP cell lines identified by MeDIP-sequencing (P < 0.05)
Genes (581): AADAT ABR ACOT4 ACTL6B ACVR2A ADAM22 ADAMTS1 ADAMTS19 ADAP2 ADCY4 ADCY5 ADCY8 ADCYAP1 ADGRL3 ADHFE1 ADRB3 AKAP12 AKR1E2 ALDH1L2 AMOTL1 ANKRD34B ANTXR1 AOX1 APBA2 ARHGAP20 ARHGEF17 ARHGEF26 ARK2C ARL4D ARL9 ARPC1B ARPP21 ASCL4 ASXL3 ATL1 ATOH1 AUTS2 B3GAT2 B4GALNT1 BARX1 BARX2 BATF3 BDNF BLVRB BMP3 BMP6 BMPER BNIP3 C14orf39 C1QL3 C3orf80 C8orf82 CABYR CACNA1E CACNG6 CADPS CAMK2N2 CBLN4 CBS CBX7 CCDC184 CCNJL CD38 CD47 CDC25B CDH11 CDH2 CDH4 CDH7 CDH8 CELF4 CERS4 CFAP53 CFDP1 CHFR CHL1 CHRDL2 CHRNA3 CHST1 CHST11 CHST15 CHST2 CHST6 CKB CLDN23 CLEC14A CLGN CLVS2 CLXN CMTM3 CNTFR CNTNAP2 CNTNAP5 COCH COL14A1 CORO6 COX6A2 CPAMD8 CPE CPEB1 CPNE5 CPT1C CPXM2 CR2 CRH CSGALNACT1 CSMD1 CTHRC1 CWH43 CYP26A1 CYP2U1 CYS1 DCDC2C DDIT4L DENND2A DENND2C DISP3 DLGAP4 DLX1 DLX2 DLX6 DMRT1 DMRT3 DMRTA1 DNAH11 DNAJB6 DNER DNM3 DOK6 DPF3 DPY19L2 DPYSL5 DRC1 DSC3 DSCAML1 DYNC1I1 DYSF DZIP1 EBF1 EBF2 EBF3 ECEL1 ECT2L EDIL3 EFNA5 EGFLAM EGR2 EGR3 EGR4 EHD3 ELAVL3 ELOVL4 EMB ENOX1 EPB41L3 EPHA4 EREG ERG EYA2 FADS1 FADS2 FAM163A FAM20A FBN1 FBXO10 FBXO31 FBXO32 FERMT2 FEZ1 FGF19 FGF2 FGF9 FLRT2 FNBP1 FNDC1 FOLH1 FOXB2 FOXF1 FOXF2 FOXL2 FREM2 FRMD3 FRZB FUZ FZD1 FZD7 G0S2 GABBR2 GABRA5 GALNT16 GALR1 GAS7 GBX2 GDF7 GFI1 GFPT2 GGN GJC1 GLB1L3 GLI3 GLRA3 GNAO1 GNG4 GPC5 GPR135 GPR176 GPR68 GPR83 GPRASP2 GRAMD2A GREM1 GRID1 GRID2 GRIK1 GRIK3 GRIN1 GRIN2A GRIN2C GRM2 GRM8 GSDME GSX2 GUCY1B1 HAND1 HAS2 HBM HBQ1 HBZ HDGFL3 HECW1 HELT HEY2 HIC1 HLTF HMX2 HMX3 HOXA2 HOXA5 HOXD1 HS3ST3B1 HS6ST3 HTRA1 HTRA4 HYLS1 IAH1 IGF2BP1 IGFBP5 IGSF11 INA INPP4B INSM1 INSM2 IRF4 IRX2 IRX6 ISM1 ISYNA1 JPH3 JPH4 KASH5 KCNC1 KCNJ6 KCNK12 KCNK9 KCNMA1 KCNV1 KCTD8 KDR KIF17 KIF7 KIT KL KLF11 KLF14 LAMA1 LAMP5 LBH LHFPL3 LIMD2 LIN7A LINGO3 LMO1 LOX LOXL2 LPL LRFN5 LRP1B LRPAP1 LRRC32 LRRN1 LTB4R LTBP2 LUZP2 LY6K MAF MAFB MAGI2 MAP6 MAP9 MAPT MARCHF3 MCC MCOLN2 MDGA1 MED12L MED28 MEOX2 MERTK MEX3B MINAR1 MIXL1 MKX MLF1 MMP16 MOXD1 MPDZ MSRB3 MTNR1B MYO3A NALF1 NAT14 NAV1 NCAM1 NDRG4 NEFH NEK4 NELL1 NETO1 NETO2 NEUROG2 NEXN NGB NGFR NHLRC1 NICOL1 NID2 NIM1K NKAIN2 NKAIN3 NKD2 NKX1-2 NKX2-2 NKX3-2 NKX6-1 NKX6-2 NKX6-3 NOL4 NOM1 NOTO NPPC NPR3 NPTX1 NPY2R NR2E1 NRCAM NRG1 NRG3 NRP1 NRP2 NTN1 NTRK2 OLIG3 OPRK1 OSBP2 OSR1 OXTR PACSIN3 PARM1 PARP15 PAX1 PCDHAC1 PCDHGC3 PCLO PDE1C PDE3A PEG10 PFKP PHF21B PIK3CD PIK3R5 PKNOX2 PLA2G7 PLEKHO1 PLIN2 PLPPR5 PLXNC1 PMP22 POMC POMT1 POPDC1 POU3F1 PPM1E PPP1R14A PPP1R3B PPP1R3G PRDM5 PRDM6 PRDM8 PREX1 PRMT8 PTGER3 PTPN5 PTPRN2 PTX3 PYGL RAB12 RAB31 RAB33A RAB3C RALYL RASSF2 RAX RBM20 RBM24 RBM25 RFTN1 RGCC RIMS2 RIPPLY3 RNF144A ROR2 RPL39L RPS6KA2 RRAGD RRP15 RSPO3 RTN2 RXFP3 SCAP SCARF2 SCUBE2 SDC2 SELENOV SEMA6A SEMA6C SEMA6D SERP2 SESN3 SFMBT2 SFRP4 SGCZ SH3RF3 SHISA3 SHISA9 SHOX2 SIX2 SIX6 SKOR1 SLC16A12 SLC16A6 SLC1A1 SLC1A2 SLC22A16 SLC22A17 SLC26A4 SLC30A10 SLC35D3 SLC35F1 SLC35F3 SLC35G2 SLC47A1 SLC4A11 SLC5A7 SLC6A11 SLC6A3 SLC8A3 SLCO2A1 SMIM17 SNAI2 SNAP91 SNCA SNX31 SNX32 SNX9 SOBP SOX11 SOX17 SP9 SPDYA SPOCK1 SPOCK2 SPOCK3 SPTBN4 SPX SRSF12 ST3GAL1 ST3GAL6 ST8SIA1 STAT4 STK3 STK32B STOM STOX2 STUM STXBP5L SUSD5 SYNGR3 SYT10 SYT5 SYT9 TAC1 TAMALIN TBC1D1 TBC1D30 TBX2 TBX20 TCF24 TCF7L1 THBD THEMIS2 THSD1 THSD7A TIAM1 TLE4 TLX1 TLX2 TMC8 TMEFF1 TMEM108 TMEM121 TMEM130 TMEM132C TMEM132E TMEM200B TMEM200C TMEM266 TP73 TPM2 TRANK1 TRIM71 TRIM72 TRIM9 TRMT61B TRPC3 TSLP TTC28 TUBB2B TXNRD1 UBE2E2 UCHL1 UCP1 UHRF2 UNC5D USP29 VAX2 VENTX VIM VLDLR VSX1 VTN VWC2 VWCE WFIKKN1 WHRN WNT16 WNT2 WNT7A WNT9B WRAP73 WTIP ZAR1 ZBTB8B ZDBF2 ZEB1 ZFP82 ZFPM2 ZIK1 ZKSCAN7 ZNF287 ZNF354C ZNF461 ZNF480 ZNF540 ZNF580 ZNF582 ZNF667 ZNF75A ZNF853 ZPBP ZSCAN18 ZSCAN5A
